Paper: PMC6757105
Source: Rummagene, which extracts columns of genes from supplementary tables. Genes are given as human symbols even where the study used another organism, and not in the table's order.

Column: 41598_2019_Article_50114.nxml--Homo_sapiens
Caption: may be attacked by the AMPs, we also screened a C. albicans homozygous mutant library**1**  C. albicans mutants lacking mitochondrial complex I-related genes resistant to P-113 are identified by mutant library screeningNDUFS1NDUFA12NDUFS3NDUFA5NDUFS8NDUFB9
Genes (6): NDUFS3, NDUFA12, NDUFS1, NDUFS8, NDUFB9, NDUFA5
